Source: Rummagene, which extracts columns of genes from supplementary tables. Genes are given as human symbols even where the study used another organism, and not in the table's order.

Genes (11): ACVR1C, CASP3, CD27, CHAC1, DCC, DLC1, FNDC1, G0S2, HIC1, NFATC4, SERPINB9
Column: pathogens-13-00386.nxml-Table_4-Genes

Genes (9): CD209, CD36, CD74, CR1, EDN2, IFI44L, IL10RA, PROCR, ULBP3
Column: pathogens-13-00386.nxml-Table_1-Gene_Name

Genes (7): ADCYAP1R1, CHAC1, HSPA12B, LPO, RGCC, SCAMP5, VNN1
Column: pathogens-13-00386.nxml-Table_3-Gene

Genes (12): ANXA3, BIRC3, BRCA2, CD36, CREB1, FNDC1, MUC4, MUC6, NBL1, NFKBIA, SMAD4, TACR2
Column: pathogens-13-00386.nxml-Table_5-Unnamed_0

Paper: PMC11124400
